Paper: PMC4947293
Source: Rummagene, which extracts columns of genes from supplementary tables. Genes are given as human symbols even where the study used another organism, and not in the table's order.

Column: 12885_2016_2539_MOESM7_ESM.xlsx-Sheet1-Unnamed_1
Genes (54): NDUFA5 PFKP ID2 MDM2 EGLN1 H4C8 VEGFA CAV1 NDUFA6 PTGS2 HSD3B7 NDRG1 AKR1C3 BHLHE40 LDHA ADM COXFA4L2 CDKN1B CP NDUFB11 AKR1C4 UBE2L6 ATM ALDOC H4C14 PGM1 SNCA PFKL BACH1 CA9 NR1H4 SLC10A2 ALDOB CDKN1A TBL1X PDK1 ALDH5A1 FABP6 PLIN2 SLC2A1 EGLN3 MPC2 SAP30 ABCC3 RORA HDAC3 UQCR10 H2BC5 HK2 BNIP3 PDK2 COX6A2 ENO2 SIRT2

Column: 12885_2016_2539_MOESM8_ESM.xlsx-VHLmut_genes-Gene_symbol; 12885_2016_2539_MOESM6_ESM.xlsx-VHLmut_genes-Gene_symbol
Genes (1403): TCERG1 TMTC3 FADS1 NCBP3 OTX1 SLC35A2 DMPK SPHK1 SLC38A12 PUS7 AADAT WNT5B EFNA5 RNF215 ZWILCH COL4A5 NPC1 LNPK PTPRQ SLCO6A1 ENTPD4 SPOCD1 TAF1A PLK1 GSG1 VCL CTAGE15 GGCX DEGS1 MUC7 ALG1L2 BMP8A SKA3 RHBDF2 MELK NR2E3 LRP12 RFWD3 FANCI COL7A1 ZDBF2 CSTF3 DNASE1 LRRN4 WNT2B HYAL3 B3GALT5 ATP13A5 DDIAS CENPK GNPTAB LPIN3 SELENOI ELFN2 KDELR3 GLS ZSCAN9 NEK2 TUSC3 GLDC PIGW FAM13B TRIM16 IGSF11 PBK NAV2 NRSN1 ZNHIT6 STK17A ADGRE3 MPZL1 NME1-NME2 TFAP2A FBXL18 TACR3 PLK2 GALNT7 FKBP14 LEMD1 SHISAL2B SLC26A2 ZNF655 RAD54B PRKAB2 KRTAP2-4 XYLT2 SMR3B CARD10 SGCE ANLN PLXNA1 MYEF2 SLC7A6 CLTC KRTAP2-1 ANKRD18B PLXNB2 C2orf92 USP14 IGF2R CCDC175 CPEB1 SGO2 SLC75A1 RTN4 NCAM1 POC1A NUDT11 GLRX3 MYO1E PKMYT1 ADH7 TLN1 SKP2 LHFPL5 GJB3 USP35 PSD3 PRR11 KIFC2 CMTM4 PAM PARPBP FHL2 IGSF3 MSANTD3-TMEFF1 KIF23 RTL3 CCNE1 SLC39A10 SYT16 GOLGA6L10 GAD1 FBXO43 PTK7 OTUB2 ST7L CADM1 WWC2 BAAT HOXB3 FAF2 MND1 NHSL3 GPR39 ESYT1 GPRC5D FAM171A2 GAS6 CRACD SRPK1 PPP2R2C STARD5 ZSCAN20 PPAN-P2RY11 MOCOS MRC2 MTCL1 PRSS53 ZNF608 HCN1 NFE2L3 TOR4A SREBF2 NUDT13 FDXR ZFHX4 NDFIP2 PTPRF BRINP1 C1orf116 IQGAP3 TUFT1 UGGT1 DCDC2 GPC4 VKORC1L1 TRIM17 CYP51A1 HFE ZNF117 SLC6A17 THSD1 LBR RNF121 FZD6 SHANK1 TENM3 FBN1 SULT1A4 DPY19L1 GPRC6A TMEM120B RAB3B GPC1 MDM2 MBTPS2 RRAS2 SLC29A1 BMAL2 NEDD4 BMP1 GNAT2 LOXL2 MNMIP1 BTBD10 ATP2C2 ENAH ERLIN1 IGDCC4 RINT1 SEC61A2 FLG2 BTC HM13 CAV1 AURKA MELTF JRK ANXA8 SPACA7 WDR36 GNG13 GORAB DNMT3L SACS CEP55 CDH24 SYCP2 MARCHF4 CDCA5 EGFR UAP1 NAA40 BMPER HEATR1 TYMS TRIM25 SNX14 C6orf52 KHDC1 NPTXR EME2 MICAL3 SANBR ITGB3 TRIM66 E2F7 CHD3 NT5C1B-RDH14 FLVCR1 CD177 C6orf141 IRS2 DPYSL3 GCN1 PDE11A HKDC1 PLCXD2 SYNC UBASH3B CRYBG3 TMEM185B ERAP1 NRG1 BTBD19 NEDD8-MDP1 TSPAN2 SCN2A EXT1 LMBRD2 EEF1A2 TRIP13 IKBIP TMEM63B EDN2 PIGN JPH1 ADAMTSL1 SLC60A2 STX2 DHCR24 ASB5 CHST6 ADGRA3 ACTN4 TTYH3 TMEM178B ASB1 TEX22 SUN1 WDR4 LPCAT4 DMTF1 CKLF-CMTM1 PHLDB1 FAT2 PITPNM1 EVA1A FIGN TSPAN19 STAC CTNS MYO19 GULP1 KIF14 CCDC57 WNT3 PIDD1 TRIM73 ACTBL2 RNF150 BLTP2 TMEM237 DISP2 RIN1 VWCE VGF UHRF1 PLEKHN1 RILPL1 TRIM55 BUB1B DST CKAP2 SLC39A6 ITGB5 PEG10 DONSON LMNTD1 MACF1 C6orf58 E2F1 PLOD2 ARHGEF5 CTAGE4 BIVM HMGA2 SQLE ZDHHC23 PSAT1 TOP6BL MYH9 SLC44A5 MCM2 OPN3 H2BW2 PIP5K1A NPPB NOTUM HCN3 KRT15 ZNF827 RCCD1 SLC35F5 CABLES2 SCX DBF4B POFUT1 STIL PAWR MOV10 TMEM184A SPOCK1 MAN2B2 GAL3ST3 URB2 ZNF83 PRICKLE1 MICALL1 ADAM9 IPO9 AKAP12 CENPE RNF217 UGCG TM9SF4 ADAM12 STYK1 PLBD2 RAD54L ANKDD1B SLC35B2 ZNF778 GSDME SMAD3 PSMD2 SH3BP5L ABCC1 SLC30A6 LRP8 NOXO1 CPNE7 BTNL3 PRAG1 CTRB2 BICC1 DPF1 SPNS2 TTPA SLC67A2 CLDN18 SPRED3 RAPSN ANKLE1 TIMELESS FLNA GABRA5 SHC3 TEDC2 ADORA1 PERP COL4A6 ANKRD18A PFAS NKX6-1 AMPD2 DLGAP5 AGPAT4 ATG9A SIRPA POLH MINDY2 FAR1 C5orf15 WDR62 ABRA DSN1 TMEM92 PTPN14 HAVCR1 HS3ST3A1 LRRC8D MAGED4 SLC39A7 FOXE1 ENC1 ANKRD52 SYT15 CRISPLD2 B3GAT2 PRKCA ESYT3 PLEC DRP2 HYCC1 FBXW10 NHLH2 PROKR2 GART LAMB1 CORO1C DLG5 HOXA3 CCDC120 DBN1 LY6G5B ZDHHC5 CHIA POLE KIF7 SLC38A7 FAT1 POTEA ODAPH TMEM132A CHST14 ZNF512B GPSM1 PHLDB2 AKR1C8 PRRG1 SEMA4G EPHB2 ODAD2 CLHC1 UXS1 CHRNA5 SLC35B3 ALDH18A1 CD151 PEDS1-UBE2V1 NLN TBC1D3 DNA2 ALCAM HSPA12A PLXNA3 SPTLC1 SLC35F2 LHX2 WNT7B VCAN B4GALT4 SLFN12 FLACC1 CLUL1 NCLN SYT13 KIAA0753 KCNMA1 TRIM45 CDC50A CYP1A1 SERPINE1 TENM2 ASAH2 ZDHHC13 ROS1 C22orf23 MAPK8IP3 ATP10D TRIM56 DDX52 AURKB ENTPD7 B4GALT5 EPDR1 KIRREL3 GPR83 TRAM1 OGFRL1 SLC7A1 NEU3 POGLUT2 EFCAB13 B3GNT4 TNFRSF12A RTKN2 NBPF15 DMBX1 PGLYRP1 RPS6KA6 CEP170B PARP4 SPIN3 HACD2 CEACAM19 TMX3 SEC14L6 NAT14 KIF11 PAX8 PSMC3IP SLC4A2 PDGFC RNF207 DRAXIN KIF20B ELOVL6 PYROXD2 PHTF1 PTGFRN NCS1 BACE2 POMT2 SLC12A4 CDCA3 RAB9B SPECC1 CLRN2 PIEZO1 ZDHHC7 CTPS1 DLL3 ZDHHC16 MEGF6 HAUS6 UCMA CRAMP1 CAPSL ITPR3 GAS2L3 CDC6 NAV3 SLC24A5 RBCK1 ANKRD2 KIF2C TPM1 HPX SPAG1 ALS2 SHISA2 SLC13A4 ATRNL1 AMZ1 IL17RA OPTC CAVIN4 EMP3 MCHR2 PYCR1 CATSPERQ PPM1H IGFN1 TMED9 CSPG5 HGS KRT80 HRNR TNFRSF11A SERPINB7 KRR1 CACNB1 HROB WWC1 SHISA9 SMC2 TBC1D2 RAI14 FBXO22 PADI3 CTXN1 RBM4 GJA3 EPB41L2 SEMA3A ZNF281 MTX3 LENG8 F3 C3orf52 FANCA CHRNB2 GFRAL LMAN1 ZNF519 LAMP1 LAMA3 PLK4 CENPI DNAJC10 SIGLEC15 RCE1 GLRB LTO1 GDF15 LAMC2 PCNX4 RBMY1E C14orf39 TEAD1 CKAP5 NAA25 STX1A VARS1 TRNP1 PSG3 GOLGA8B CLIP4 PAQR4 TNFRSF19 PLAAT1 MCM8 MGAT4B ZWINT REDIC1 DPP3 B4GALNT2 ELMOD2 CRLF2 PABPC1L VANGL1 CYP2R1 FIBCD1 TTPAL DEPDC1B RASEF ERV3-1 OR4C45 TSHB SLC9D1 CHRNA3 ITGB8 TUBGCP5 CNN2 PTPRJ TUBB ATP13A2 LRRC37A2 NOMO1 NCAPD3 GALNT2 SPMAP2L SLC16A3 P3H1 MET PGRMC2 DPY19L2 CEP152 SDC1 HNF1B VSIG1 MYOF PIGZ SPEG TMEM9 POLR3G DIAPH3 RAB40A MTCL3 RECQL4 XRCC3 LPAR1 ARFGEF3 AP1S3 SPANXN3 ANKRD33B TCF24 PDIA6 PSCA TFAP2C KIF18B MYBL1 AGRN GOLGA8G MBOAT7 GPR107 SLC2A11 AJUBA TSPAN17 RAD51AP1 TMEM217 ANXA2 TTK GFRA1 ABCC4 GOLT1B MTHFSD MAST2 TUG1 SOAT1 SPTAN1 ADAM18 DPAGT1 PISD ZBBX FSCN1 NHS EFHC1 MEAK7 CDCP1 RDH10 CELSR1 HMGB3 ZNF185 CNR1 SLITRK2 TLCD4 C1GALT1 ITGAV DOK7 NT5E FOXL2NB OXTR TGFB2 TRPM7 NIPA2 SLC30A1 ABL1 PTCHD4 ZNF860 ZIC5 SPC24 SYT8 MSMO1 EXTL2 GCSAM PIMREG PLPP4 FERMT1 BCL2L2-PABPN1 DOCK7 COL22A1 ADAM32 ITGB1 KLHL29 ZDHHC2 ZNF239 PIGG BRI3BP CPAP PNLIPRP1 IGF2BP3 PIP5KL1 LEPR CCDC14 CATSPER1 EME1 TNNT1 HACD1 CSF2 LDLRAD1 C8orf48 ZNF714 FZD7 PLAGL1 BARHL1 CKAP2L MAP6D1 CALU STEAP3 POLR3A TTLL4 ANKLE2 GGH PON2 CHAMP1 DTNA PITPNM3 ARHGAP11A HJURP TMEM97 ANXA3 B4GALNT1 MACIR NIPAL1 ARHGAP11B HOXA1 ABLIM3 TBC1D3B COXFA4L3 FAXC CCNB2 POP1 TM7SF3 ONECUT2 PDXK RNF182 VPS13A SLC25A15 NBPF6 OR2A5 SEMA4B B3GALNT2 PANX1 CHD1L COL13A1 SLC35F3 WNT9A KLC3 CATSPER2 MOXD1 BICD1 GPRC5A IQGAP1 SLCO1B1 SCG5 XRCC2 TONSL CACNB3 FLNB SULF2 TLCD5 APBA1 DNAI3 TAC4 FOSL1 ZNF107 TGFA SHANK2 RAC3 GPR161 C21orf58 MCM10 GINS4 PLCB4 UNKL NMU MXRA7 CD276 TMC3 PSORS1C1 ABCA3 MPP3 PLEKHA2 BMPR1A RGS20 TGOLN2 LYPD6 CAPRIN2 POLR1A SPTBN2 HMGXB3 SLC7A5 KIF20A MSX2 PGM3 KIRREL1 TMEM267 PSG9 ZKSCAN1 TWSG1 CHAF1B LIF AMH SLC35C1 DQX1 MAN2A1 SYNJ2 GPR180 TECTA PAK3 EI24 QRICH2 PXN DDX11 ULBP3 SMTN CENATAC SH3BP4 L3HYPDH ALG1 FUT9 TMEM158 SSR3 LRP2BP GLS2 KPNA2 ORC6 DNAH5 LHFPL1 BRCA2 L1CAM SLC15A5 COL11A1 TYRO3 ZNF215 NCEH1 BEND7 TMSB15B APLP1 CORO2B HDAC9 SLC38A1 SPINT4 SLC6A6 ABCB8 FOXA1 SSX5 CTRB1 ZSCAN23 FAT3 PHOX2A GALNT1 SLC37A3 TNFRSF10B SLC4A3 WFDC11 SIPA1L3 CEP250 SPTBN1 P4HB PDLIM7 ATP8B3 NTNG1 EPHA2 CREB5 IRS1 PROSER3 TICRR ST6GAL2 POU3F2 KCNV1 TMEM91 CYP2C19 UCN2 MYLK PKP3 NCAPD2 CTSV SPCS3 RGMB PCNT PRY COPB1 SLC41A2 BRIP1 C8A ZC3HAV1L MATN3 MYRF LIMK1 IGSF23 PGBD4 UBE4A NMT2 NALCN AGAP9 GANAB CKAP4 CHRFAM7A DMRTA2 WDR43 NBEA KCTD1 TMEM181 ABCC3 MINAR1 UBE2T SPTLC2 XKR4 QSOX2 MARCHF3 ZNF493 MARVELD2 B4GALT6 NOMO2 POFUT4 NTF4 BPNT2 DEPDC1 ITGB6 YJEFN3 CENPL DSG2 MORC4 ERAP2 PCDH20 THBS1 LFNG ECT2 EXT2 CCNB1 GPX5 CCN1 ASAP1 DRAM1 GTF2IRD1 TLL2 PRKDC ASPM FLNC ICMT DHX32 TMEM108 OR2A14 CPA4 KLHL17 SLC52A2 TMEM80 TMEM209 SNX19 FHOD3 FGFR1 NEMP1 TANC2 NF2 CEP41 SBK2 THOP1 EPS8L2 FOXA3 PLEKHG4B SUGP2 ZNF37A IQANK1 TM9SF3 HMGCR P2RY2 ME1 FOXM1 PRR7 SLC35B4 UNC93A TRIM46 PSG6 EMC1 ADAMTS6 BMP8B RHBDD3 ATP13A3 DCBLD2 GLIPR1 MAMLD1 SLX4 AACS CDCA8 ELOVL1 COLGALT1 CENPU NIBAN2 LIG4 RELN CHTF18 FZD2 ARSJ EDA2R CDC25C ZNF814 EPN3 AMOTL2 TTLL7 ABCA12 ARFGAP1 SLC39A13 LAMC1 ASAH2B NOMO3 QRFP ADAMTS3 VSIG10 EPB41L4B LRRC61 FASN EIF4G1 NDC1 NEIL3 PSG4 SLC22A10 ADORA2B COA1 XPO1 FRMD6 SHCBP1 STT3A TMEM67 CLMP TPBG SLC16A1 AK5 FKTN SPMIP5 C18orf54 CANX C10orf90 SYCE1 TGM5 URB1 LCE5A ITGA3 KIF18A CHEK2 KCNG2 SLC15A4 SEMA4F CHRNA7 MTBP MKRN2OS GBA1 PADI1 CHPF2 MAL2 DEFB121 C5orf63 GTPBP4 NXN BBS10 GOLGA6L9 UBA6 WFDC10B SAXO2 ARL10 RTN4R ATP2A2 CD44 KIF3C SCN3A GABBR1 SCAMP4 EPG5 MAP3K9 SC5D FADS2 NCSTN FIGNL1 SERTAD4 DAW1 CEP290 DLG1 PPIC EPHB1 HOXB9 DHCR7 FADS3 LRRC3 DNMT3B NPBWR1 INCENP GPR176 PPME1 CTTN SAMD4A CLDN12 IARS1 MAMDC2 MLXIP RIMS3 SEMA6A NRK NXPE3 GLRA2 IGFBP3 ABTB3 ASIC1 MEGF8 OSMR IGF2BP2 ANKRD30B SEMA3C CD109 B4GALNT4 RACGAP1 FBXL2 POFUT2 SMURF2 RASA1 TMEM190 GOLGA8A TRAM2 ZNF789 ASCC3 KREMEN2 FAM171A1 SEC31B PLXNB3 SLC39A8 SLC22A31 NEXN RHBDF1 ZPLD1 ZNF717 BCAN SH3RF2 FAM156A CDK6 LRRC9 MICAL2 TENM4 CMKLR2 ABTB2 PRRC2C SLC28A3 RCN1 LTN1 C6orf132 CCDC80 TPX2 NPEPPS LPCAT1 HHAT ADTRP LIPI S100A2 ANKRD1 TESMIN DKK3 FOXK1 CHEK1 SPDL1 MCM4 TH DEFB107A CRIM1 LRRC8E PHOSPHO2-KLHL23 SIRPB1 LNPEP ANKS6 SHTN1 PYGB ZNF365 NECTIN3 CDH2 FSHR VWDE HGFAC ROR1 SLC2A1 TXNRD3 KHDC4 ATP10A CRYGS PCNX3 FJX1 PRELID3A SGCD B4GALT1 TTF2 CENPO MARVELD1 SACK1H TRIO P4HA2 PLEKHG4 PITX2 SH2D5 EVPL F13B KNTC1 MAGED1 SLC2A6 RGS17 CDC45 PRKCI SLC7A11 PTPN13 GPR45 SLC1A1 BIRC5 KRTAP2-3 TLCD3A FREM3 ADAM17 SLC19A1 TSR1 TP53BP2 ADAMTSL5 GARIN1A GTSE1 SMIM45 PRTG HACD3 GOLGA6L4 AHNAK CLGN NIPA1 L3MBTL1 DNAJC6 CANT1 CAD ADAM10 GGT7 RANGAP1 MBOAT2 CCNF FAS CDK15 APMAP ERO1A PLP2 KCNIP1 ALG8 TMEM87B AMIGO2 HOMER2 SH3TC2 ZRANB2 PPP1R9A TGFBRAP1 SVIL TAS2R5 YIPF5 GPRIN1 EXO1 CDRT15 KNL1 PDIA4 DYRK2 PVR ACTN1 CLSTN2 ARHGEF28 BEST3 TGFBI CDCA7L MS4A13 TOP2A WNT5A NBPF1 FGF5 FGFRL1 PANX2 CCDC9B KRTAP2-2 DEDD FLG FDCSP ERVMER34-1 AGAP4 FGF2 ZNF224 HELLS SMG8 HAS3 ARHGAP22 NSD2 NABP1 IGFL2 BOLL C11orf24 PDCD11 NDRG4 ADAT2 GAB4 TMEM44 HMMR TERT ALPK2 SEC14L4 CCBE1 MKI67 AXL ACRV1 ABCC10 NDST1 LMLN MYSM1 RUNX2 FGF22 SEC61A1 PFKP

Column: 12885_2016_2539_MOESM8_ESM.xlsx-Tumor_genes-Unnamed_8; 12885_2016_2539_MOESM6_ESM.xlsx-Tumor_genes-Unnamed_8
Genes (1400): TERT NIPA2 TRPM7 ADGRA3 IGSF23 B4GALT5 HOMER2 ZNF107 POLR3A LTO1 SPCS3 SLC13A4 ZFHX4 SLC39A6 BPNT2 MPZL1 GAL3ST3 CORO1C LNPK E2F1 SPTBN2 ZDHHC5 SPNS2 DRAM1 CDRT15 TRIM56 SVIL SKP2 ASCC3 LEPR PIGW MTBP ACTN1 KIRREL1 TPBG CADM1 TBC1D2 ELMOD2 MSMO1 ATP10D KRTAP2-1 SSR3 TANC2 CACNB1 NFE2L3 CALU IKBIP RHBDD3 NIPA1 ZWINT EME2 BICD1 GJA3 AMH ONECUT2 RUNX2 TGFB2 SLC9D1 PRAG1 GPRC5A TRIM46 SLC2A1 AKR1C8 WNT5A CEP290 SPAG1 SLC7A11 URB2 COA1 APLP1 SIPA1L3 APBA1 POC1A FZD6 CAPSL GFRAL IQGAP1 GART DEPDC1 SLC37A3 CLGN ACRV1 RDH10 SLC22A31 CDCP1 FAM13B SHANK1 ARHGEF28 PGBD4 MKI67 SH2D5 UCN2 C5orf63 SLC7A6 VKORC1L1 ATG9A TSHB PADI3 LMAN1 PON2 WDR43 SLC22A10 NAA25 PIGZ PPIC CDCA5 B4GALNT1 ADORA2B NAV2 FDCSP CLDN12 GPRC5D SPOCD1 RINT1 ASAP1 THSD1 FAT3 MEGF8 VGF SMR3B CLUL1 ZNF714 KPNA2 FIBCD1 SACK1H ERLIN1 SCAMP4 CTXN1 GPR161 MARCHF3 CENPI PLXNB3 SPECC1 FADS3 JRK TTLL4 TNFRSF12A SLC52A2 GJB3 PTPN13 MEAK7 ABL1 DMTF1 FOXE1 VANGL1 SEMA4F STAC FUT9 SMURF2 ALG1L2 EPB41L4B SLC38A1 MXRA7 ZNF608 NME1-NME2 FASN UHRF1 MGAT4B MLXIP ANKRD30B YJEFN3 NALCN DRP2 USP14 LENG8 TSPAN17 ASAH2B HOXB3 ZDBF2 C1GALT1 AGPAT4 XKR4 GSG1 TUFT1 POP1 DOCK7 RAB3B GGT7 KIF2C CDCA7L XRCC3 XRCC2 FHL2 PARPBP TXNRD3 OPN3 KIF23 BOLL C6orf58 CTSV GOLT1B CTTN BMPR1A CD109 SLC35F3 MCM2 C21orf58 SPEG VSIG1 HRNR AMPD2 PLEKHG4B GAS2L3 GAB4 MTX3 ATP13A3 HHAT FOXA3 REDIC1 GLDC CD151 TRNP1 HFE ANKS6 SPTLC2 NEMP1 SPANXN3 PIP5K1A AURKB NUDT13 ZNF827 BICC1 AMZ1 DONSON MAGED1 GLRX3 DST ENAH NLN MTCL3 CARD10 IQGAP3 WNT5B MINDY2 LTN1 PLEKHA2 PAM BMP1 HMGA2 TRAM2 FOSL1 EVPL GFRA1 P4HA2 TM9SF3 LRRC9 PEG10 CHAF1B PISD FGF2 CTAGE15 PNLIPRP1 SLC26A2 CENPE POU3F2 RELN NR2E3 SLC15A5 KCNIP1 ZNF512B GLS MAP3K9 STX2 HROB MICAL2 SLC39A13 C6orf141 NHSL3 PTPRF PRKCA NRG1 SLC2A6 CEP55 LRRN4 RANGAP1 GDF15 SLC4A3 RCCD1 FLVCR1 GTF2IRD1 DLG1 KIFC2 SLC7A1 LMNTD1 DEGS1 ERAP1 FBXL18 RAPSN TECTA SYCP2 PARP4 TMEM87B ADGRE3 CHST6 LAMB1 ANLN CHEK1 SLC19A1 PVR ABCB8 DNAJC10 PLXNA3 CMKLR2 NEU3 AHNAK PTCHD4 TEDC2 MCM8 GALNT7 ALPK2 FANCA CEP152 NPTXR KREMEN2 NDRG4 NPEPPS BEND7 ASIC1 STK17A KRR1 LRRC61 CPNE7 MELTF PPP2R2C DTNA PSG4 TUSC3 BMAL2 SPINT4 RILPL1 MPP3 TMEM9 TNFRSF19 PLBD2 CHD3 GTPBP4 FBXO43 ZNF789 NEIL3 MS4A13 COL22A1 GOLGA8A CDK15 ARFGAP1 DNAH5 SLC44A5 DNMT3L RAB40A RNF182 NBPF6 CKAP2 ZPLD1 CYP1A1 PERP ADAM10 NT5E PYCR1 ALS2 CDK6 ATP2A2 PSAT1 TRIM45 SMC2 ABCC10 ANKRD18A THOP1 ELOVL6 CNN2 TENM4 SLC16A1 STEAP3 TUBGCP5 KIRREL3 GANAB KIF18B GPC1 DNAJC6 ASAH2 HJURP PLEC TWSG1 DHCR24 LY6G5B MRC2 KLHL29 LHX2 AMIGO2 NSD2 MORC4 ITPR3 B4GALT6 RNF217 LNPEP F3 ANXA2 RCE1 PGRMC2 CREB5 SLC30A6 C6orf52 ANKRD1 NHS VPS13A SYT16 C3orf52 LIPI C1orf116 FJX1 COXFA4L3 DEFB121 ZDHHC7 TIMELESS ZNF778 OSMR SLC7A5 GOLGA6L10 SLC41A2 CHD1L MSANTD3-TMEFF1 RAI14 DQX1 POGLUT2 B3GNT4 PSG6 MELK PHLDB1 CTPS1 PSCA ANKLE1 FIGN SPTLC1 KRTAP2-2 FAM156A GNG13 PIEZO1 SLC1A1 STYK1 NMT2 CSTF3 SIGLEC15 TMEM158 B4GALNT4 COL4A5 MYSM1 NAT14 MCM10 VWCE IGFN1 IGF2BP3 MACIR HACD2 NPPB TTPAL MAGED4 AGRN CENPL PDE11A NAV3 ZDHHC2 PTPRJ DAW1 FADS2 POFUT4 ARHGEF5 PRSS53 SREBF2 ABCA3 SEMA4B PRRC2C CAD P2RY2 FERMT1 SEC14L4 EEF1A2 PIMREG FLNA ZSCAN20 PUS7 EFCAB13 FOXM1 NDFIP2 TMEM97 FAXC GPSM1 TESMIN KDELR3 TMED9 TAF1A MCM4 FOXL2NB PADI1 ROS1 PCDH20 NABP1 AURKA ZDHHC23 GOLGA6L4 MBOAT2 NRSN1 GPR107 CSPG5 NT5C1B-RDH14 PTPN14 BMP8A FHOD3 TRIM25 HSPA12A DNASE1 GOLGA8B DMRTA2 TMEM120B SLCO1B1 C10orf90 TLN1 LAMA3 EMC1 PITPNM3 SANBR NEXN SERPINE1 GTSE1 TRIM17 CLMP GPR176 OTX1 ZNF365 SPOCK1 NDC1 CNR1 PLAGL1 LHFPL1 SNX14 HGS SLC2A11 ASB5 ENTPD7 TYRO3 CHAMP1 DCBLD2 GCN1 KIF7 BRINP1 ITGB1 STIL ANKLE2 CCDC57 TOR4A TSPAN2 PPP1R9A SYT8 EDN2 RAC3 LRRC3 BCL2L2-PABPN1 PXN SLC4A2 CEP170B SPC24 SLC35F2 MARVELD1 PLK4 CYP2R1 ADAM18 TSPAN19 HELLS CCDC120 CHPF2 SLC35B3 TLCD4 CCN1 DDX11 SACS LIMK1 TMEM267 ANKRD2 SAMD4A SNX19 SLC35C1 SLC30A1 PSG3 ZNF493 PYROXD2 ITGB6 LRP2BP ALCAM OR4C45 FDXR GOLGA8G NCLN FLACC1 CDCA8 SUGP2 NOXO1 JPH1 GOLGA6L9 C8orf48 RASEF EDA2R SHANK2 FLG QRFP TAC4 TMEM132A ZSCAN23 CENATAC L3HYPDH L3MBTL1 EME1 SRPK1 CAPRIN2 LFNG MTCL1 PHTF1 MBTPS2 CKAP5 TRIP13 PAWR CAVIN4 HCN3 QSOX2 GAD1 PTPRQ IGFBP3 ATP13A5 CDCA3 MARVELD2 SLC38A12 ZBBX PSMD2 TGOLN2 HAUS6 ADAMTSL1 LRP8 ACTN4 PLEKHN1 PLCB4 TTPA DCDC2 DSG2 OGFRL1 CTRB2 FANCI B3GALNT2 ADAT2 ABCC3 FAR1 PRELID3A DLGAP5 TRIM55 CDH24 GPR39 ANKDD1B NECTIN3 CDC45 PSG9 TMEM185B ASB1 WNT7B PGLYRP1 URB1 PROSER3 MICALL1 CHIA ZNF860 MND1 TRIM66 TTK WWC1 ERV3-1 NAA40 MYBL1 CDC6 CENPO AGAP4 MAMLD1 F13B KIF20A ZC3HAV1L CLIP4 EFNA5 BMP8B FBXW10 TRAM1 HOXA1 HCN1 ZNF519 PLXNB2 SCX MACF1 RAD51AP1 CCDC80 GABBR1 KCNV1 BRI3BP ITGA3 VCL HAVCR1 SPIN3 NOTUM H2BW2 KCNMA1 TMEM237 MOV10 TENM3 TRIM16 AJUBA PROKR2 SCG5 DEDD KIF11 TGM5 BRIP1 SEMA6A CEP41 SLC38A7 PHOX2A IRS2 ADAM32 SDC1 TM7SF3 STX1A ABLIM3 RACGAP1 ATP8B3 GARIN1A SLC28A3 ITGAV WDR62 CPAP UXS1 FAT2 EPHA2 COL7A1 WNT3 SEMA4G CHRNA3 SLC60A2 SHCBP1 CRLF2 FSCN1 TYMS ADORA1 CYP51A1 FSHR SLITRK2 NHLH2 BTNL3 LAMC1 KIF3C NCAPD3 CRIM1 FREM3 CHRNA7 SYT15 ST6GAL2 GORAB LBR TENM2 IGDCC4 KIF18A SGCD SHISA2 FAM171A2 LMLN CANT1 CTNS C8A HDAC9 MOCOS GPR83 TMTC3 SIRPA CCDC9B NOMO1 ADAMTS3 C18orf54 DLG5 SYT13 STARD5 ZNF655 NEDD8-MDP1 MUC7 CLHC1 TNFRSF10B FBN1 EGFR TOP2A PLCXD2 EPHB1 UGGT1 TNNT1 TSR1 DPP3 RBMY1E EXT2 TM9SF4 FZD7 SLC16A3 PAK3 DNA2 SMG8 BUB1B DHX32 PSD3 MTHFSD CABLES2 NOMO3 PPM1H FZD2 TMEM190 C6orf132 RNF215 SLC12A4 ARHGAP22 NEK2 SIRPB1 ESYT1 TMEM91 SHISA9 HMGCR ABCC1 PLK2 IGSF11 ADTRP LRRC37A2 NMU ZNF224 WWC2 CCNE1 FGFRL1 ADAM12 UNKL CCNF PRR11 B4GALNT2 SLC39A8 HOXB9 FGFR1 DMPK PLOD2 SYCE1 PFAS SLC39A10 RGS20 NBPF1 DDX52 TEX22 CTRB1 OR2A5 ABTB2 SMTN GCSAM ITGB5 C5orf15 HM13 PKP3 CRACD ARHGAP11A MINAR1 SULT1A4 DIAPH3 SLC6A6 NCEH1 BCAN HPX MAST2 LMBRD2 THBS1 MNMIP1 TEAD1 NBPF15 COL4A6 AMOTL2 C14orf39 NTNG1 RNF150 SPRED3 DPYSL3 MAN2B2 TLL2 SQLE CCNB1 SPTBN1 LPIN3 C11orf24 CORO2B VARS1 POLH RBCK1 ZNHIT6 CENPK ANXA3 ABCC4 COL11A1 POFUT1 AXL AKAP12 CD177 TMEM178B PAQR4 EIF4G1 TMEM80 B4GALT4 SLC35F5 ERAP2 PTK7 VCAN WDR4 ENTPD4 SLC15A4 PRRG1 SLC35B2 CAV1 TAS2R5 NCSTN ZIC5 KLC3 KIF20B CCDC14 SLFN12 IARS1 SLC75A1 EXTL2 NCS1 CPEB1 PITX2 FBXL2 IPO9 SLCO6A1 PRY MDM2 TGFBI SYNC SLC39A7 NRK KNTC1 BBS10 CYP2C19 CMTM4 KRT80 GPRIN1 GBA1 RHBDF1 MYO1E GABRA5 RIMS3 LAMC2 LRP12 LOXL2 BEST3 LHFPL5 SULF2 RPS6KA6 MYLK IL17RA EPDR1 GPX5 PEDS1-UBE2V1 ATP2C2 ESYT3 NCAM1 PSMC3IP COPB1 CRAMP1 TLCD3A SAXO2 TTF2 TUG1 AK5 SH3RF2 P3H1 DBF4B KRT15 OPTC ROR1 HEATR1 POLE WNT9A FKBP14 CRYGS DBN1 CTAGE4 ANKRD18B PPME1 RTN4R DEFB107A PBK UGCG PABPC1L KHDC1 ULBP3 NTF4 FBXO22 KNL1 ANXA8 MYRF BTC TFAP2A PHOSPHO2-KLHL23 PHLDB2 DLL3 CELSR1 HMGB3 HACD1 EXT1 RRAS2 ATP13A2 OR2A14 MATN3 MYEF2 PDIA4 ASPM ZNF37A ZNF281 BACE2 ZNF83 B4GALT1 SLC29A1 PTGFRN CCNB2 MCHR2 POLR3G BAAT PLEKHG4 NBEA TMEM63B ENC1 PDCD11 TMEM67 AACS FRMD6 FAM171A1 ARHGAP11B CLRN2 RAD54B DKK3 PANX2 RNF207 TUBB CSF2 SPHK1 FADS1 EPHB2 IGF2R MAL2 DNMT3B CLTC NIBAN2 GINS4 ANKRD52 HMGXB3 DDIAS FKTN DPY19L1 GGH SSX5 SMAD3 GALNT2 ZRANB2 CEP250 DMBX1 LIF GPR180 PIP5KL1 CDC50A ADAM9 SHISAL2B RTKN2 POTEA EI24 PAX8 SERPINB7 GPRC6A LDLRAD1 B3GALT5 SHTN1 RIN1 HOXA3 GULP1 FAT1 NCAPD2 EPN3 XPO1 SPMIP5 TOP6BL NPBWR1 CRYBG3 CKAP2L DPAGT1 WFDC10B CATSPERQ NKX6-1 ARL10 SLC35A2 CHRNB2 CATSPER1 TBC1D3B PYGB FGF5 PSORS1C1 CHEK2 SGCE TH PITPNM1 RAD54L KCTD1 TMEM92 HNF1B BLTP2 PRICKLE1 EPB41L2 COLGALT1 ZNF717 ZDHHC16 NXPE3 ZSCAN9 ECT2 NUDT11 SH3TC2 ELOVL1 LCE5A NOMO2 RGS17 SC5D OTUB2 ZDHHC13 MOXD1 PRTG GNPTAB UAP1 HYAL3 EXO1 CPA4 CHRFAM7A GLS2 LAMP1 ZNF814 CD276 GLRA2 HKDC1 PGM3 BTBD10 LPCAT4 MEGF6 HAS3 MET C22orf23 HACD3 OXTR CHRNA5 SLC24A5 CRISPLD2 PCNX3 GNAT2 POFUT2 TMC3 PLXNA1 UBA6 SYNJ2 CANX LEMD1 ERVMER34-1 STT3A SBK2 ODAPH EVA1A ATP10A MARCHF4 ADAMTSL5 B3GAT2 ADAMTS6 BTBD19 KHDC4 TRIO CATSPER2 EPS8L2 ABTB3 TONSL TGFBRAP1 UBE2T TFAP2C ORC6 QRICH2 SGO2 PLK1 SH3BP4 UBE4A E2F7 ZNF239 IGF2BP2 PANX1 HGFAC IRS1 CLDN18 SEC61A2 ME1 MAP6D1 PFKP SPACA7 DPF1 SLC6A17 IGSF3 TMEM44 DEPDC1B LIG4 MAN2A1 CHST14 ZNF185 P4HB SPTAN1 CENPU PLPP4 USP35 KIF14 MKRN2OS TRIM73 NEDD4 WFDC11 RBM4 ABCA12 TICRR VWDE ZWILCH PCNX4 TACR3 TBC1D3 WDR36 RNF121 MAMDC2 RASA1 TPX2 PRR7 CLSTN2 NXN IGFL2 PLAAT1 PDGFC CCDC175 DOK7 WNT2B RHBDF2 ABRA MSX2 RFWD3 RTL3 UBASH3B UNC93A XYLT2 ITGB8 RCN1 KIAA0753 LYPD6 SLC25A15 DYRK2 HMMR FLNB GPC4 PRKAB2 FLG2 RECQL4 ADAM17 GLRB PLP2 ANKRD33B SPDL1 MYH9 COL13A1 NIPAL1 BRCA2 TP53BP2 TGFA TMEM217 ALG1 BMPER HS3ST3A1 NPC1 NDST1 SOAT1 SEC61A1 SCN3A BIVM CHTF18 KRTAP2-4 PIGN GLIPR1 POLR1A FIGNL1 TMEM209 DSN1 GPR45 GALNT1 AP1S3 TCERG1 BARHL1 PCNT ATRNL1 ODAD2 PRKDC CDH2 TTYH3 GAS6 ITGB3 YIPF5 KLHL17 PDIA6 PIDD1 TMEM184A SEMA3C SUN1 TCF24 APMAP CD44 SEC31B GSDME EPG5 MBOAT7 TMEM108 CACNB3 EMP3 ELFN2 TNFRSF11A ZNF117 VSIG10 NF2 SLX4 KCNG2 ARFGEF3 ST7L CEACAM19 CKLF-CMTM1 PKMYT1 GGCX MYOF TLCD5 FOXK1 MAPK8IP3 MICAL3 ALDH18A1 HYCC1 CCBE1 DPY19L2 ALG8 LPCAT1 TMSB15B PDXK SHC3 MYO19 UCMA CDC25C TMX3 FAF2 ACTBL2 LRRC8E DHCR7 SEMA3A RGMB RTN4 PDLIM7 FGF22 PPAN-P2RY11 SPMAP2L S100A2 LRRC8D ZNF215 DRAXIN NCBP3 SH3BP5L TMEM181 PRKCI ERO1A BIRC5 TPM1 SLC67A2 ICMT EFHC1 FOXA1 ZKSCAN1 AGAP9 ADH7 DISP2 FAS SELENOI CKAP4 SCN2A LPAR1 SLC35B4 ARSJ POMT2 DNAI3 FLNC L1CAM AADAT KRTAP2-3 INCENP SERTAD4 SKA3 RAB9B SEC14L6 TTLL7 PIGG

Column: 12885_2016_2539_MOESM5_ESM.xlsx-topTable_mutant_vs_WT_612_genes-Unnamed_1; 12885_2016_2539_MOESM3_ESM.xlsx-topTable_mutant_vs_WT_612_genes-Unnamed_1
Genes (195): NTPCR UGT2A3 SULF2 SLC2A2 KCNK3 TTYH3 HS1BP3 OSR1 VAMP5 CDCA7L SEMA5B HPCA GADD45B TLR3 SLC23A1 SOX12 LRRN4CL SYT8 TM7SF3 NR3C1 UBE2L6 VSTM4 C5orf46 RGS14 PHKA2 VEGFB SAP30 SAMD11 NXPH4 KBTBD11 IFI16 ZNF395 FGFR3 SPATA18 SMO HSD17B14 ID2 SEC16B APLN PDK1 PKD2 ASIC3 WWC3 TGFA FDXR MYO1G ALDH3B1 TRIM10 PPP2R2C CES2 COXFA4L2 GFRA2 RNF130 ENPP3 ACADL FAM90A7 PAG1 FLG GDF15 HSF4 FLG2 CAV1 NUDT11 FXYD1 CNRIP1 HABP2 SMAD9 FAM131C IRF2BP2 SLC29A4 HPCAL1 LRFN1 C1R LRP3 APLNR TMEM179 GDF6 DGCR6 NUPR1 TARS3 HRH2 ACKR3 DEPDC7 CMIP TLN2 PSG6 FOXQ1 PGRMC1 HILPDA OR2A1 RPS27L CARD10 CYP3A4 EN1 PLXDC2 TCAF2 ENO2 MGST1 TMEM121 PFKP CERK OPN3 SNX33 PHLDA3 RASSF10 TP53I11 SESN1 GAL3ST1 KCNAB2 NKD2 SYNM BHMT2 FAM209B UGT1A8 CLEC2B SELENOP BNIP3 PADI3 TTC21B SCGB3A2 PGPEP1 ADM TSHZ3 ARSL TMEM54 APOBEC3H ZEB2 FAM149A PLIN2 GPR85 TMT1B CDKN1A VAV3 IGFL2 CRISPLD2 GPR153 INKA2 MAF CA9 B4GALNT1 ABCA2 IP6K3 LECT2 EGR2 FBXO17 ADAMTS2 SLC6A3 MFNG ZIC2 NR1D1 PLEKHA2 NMB CA12 C2orf72 MIOX PTPRN WFIKKN1 ALDH5A1 LPCAT1 AMZ2 GPX3 ABCC3 TRPA1 MPP1 PLPPR5 RAB3IL1 SPAG4 FZD1 MSC C1QL1 EPHA7 KNDC1 LSP1 CDH16 TENM1 NDRG1 HTRA1 ALDH1A1 PPP1R3C SLC2A3 MYH7B VEGFA CHST13 CYFIP2 ARRDC3 GAMT TCEA3 TSHB AKR1C3 RARA DMGDH APBA2 EDA2R SLC28A1 APC2

Column: 12885_2016_2539_MOESM5_ESM.xlsx-topTable_mutant_vs_WT_612_genes-Unnamed_7; 12885_2016_2539_MOESM3_ESM.xlsx-topTable_mutant_vs_WT_612_genes-Unnamed_7
Genes (366): TNFRSF10A IL23A CLDN7 HS3ST2 TGFBR2 MMP9 GALNT3 CENPV KRT6B TMEM213 PRRG2 MIEF2 TMIE KBTBD8 FGFBP1 GMPPB TUBB2B CXCL16 GJB4 PLAUR NHSL1 RAB5A HENMT1 LURAP1 PINLYP CYS1 LAMB3 PRR15 ZFP42 CKMT1B ICAM2 SLC7A4 MDFI SLC29A2 KCNQ4 CMTM7 LRRFIP2 OCLN ANPEP CXCL6 DYNC1LI1 TBC1D4 TFF3 SYTL1 SLC4A11 CLDN1 TCEAL7 GRHL1 KLHL13 NPM2 QRICH1 EDNRA NFKBID ARHGAP23 PAPSS1 SLC25A38 B3GNT7 CYB561D2 NAPEPLD SLC16A5 C3orf52 COL7A1 PLAG1 NPNT CKMT1A SORT1 SAMD10 DAPP1 ENAM LRRC8B VHL NT5E HAS3 OXNAD1 TMEM40 CPXM1 SLC2A6 ALCAM MAB21L4 PGM2L1 METTL3 MAB21L3 SGPP2 TNFAIP3 OXTR TAMM41 CCDC174 AGR2 ACTR8 CST6 CTSS ADGRF1 SAT1 GPR156 GPR132 PITX3 KRT23 SPINT2 PRSS1 POMGNT2 GDF5 ADGRL4 SCEL DSP GJC1 MT1H MIGA2 GAL KLF5 TESC SYT11 B3GALNT1 SLC8B1 ZDHHC3 NEIL1 ATP6V1B2 KRT6C FYCO1 PSEN1 CXCL2 KRT6A SLC27A4 SFRP1 SIM2 CALCA MALT1 NAALADL1 TFAP2B KCNJ15 FGD6 TMEM125 ALS2CL GFUS PTGER4 BAP1 PTK2B SFN LRRN4 CYP27C1 IL11 MMP7 WDR6 MTMR14 KCNN4 BRPF1 SLC6A20 MAL MSLN PF4V1 CDA KRT7 MKRN2 ETV4 HOXD1 TMPRSS3 GRIK5 EFNA1 PROM1 WARS1 PBRM1 FES CDC42EP5 EXOSC7 TGFBR3L COL17A1 PTPRK NFATC4 IRX1 RBM5 DOCK9 TMC6 MYD88 SLMAP MANSC1 TSEN2 TJP2 CLDN6 ERVMER34-1 USP53 ITGB6 SLCO2A1 TCIM CSRP1 NKTR PCBP4 WNT7A BMP2 HID1 EPHX4 CXCL5 EXOG KCNK6 CTNNB1 PRKCD HYAL2 TFCP2L1 OR14J1 GALNT6 ALDH1B1 STAT5A RIPK3 MARVELD2 ZNF35 TMC4 LAMA3 GLB1 SPMAP2L SLPI ANKRD34B ST14 RPS6KA1 MARK1 TMPRSS2 POC1A CYTH1 GLDC MISP RASSF1 SPTBN2 PHYHD1 RPP14 SLC25A22 CLDN23 EHF EFNB1 USP4 SLC4A7 HRH1 ODF2L ILDR1 ACADVL CLDN16 KRT76 ARL6IP5 MYO1D IRX2 CLASP2 LCN2 RASL11B UCN2 SERPINA3 GPR37L1 SPRYD3 HS3ST1 CYP27B1 GCNT1 RRP9 CD47 CDR2L BSPRY TAP2 B3GNT3 LARS2 CKB IRAK2 TUBB3 IGFBP2 TMEM47 CDH13 PI3 NEDD4L GJB3 ECE1 ZNF662 ITPRIPL1 NCF2 PF4 NCALD AFAP1L2 TUBB2A MAL2 PDLIM4 KRABD1 TSPAN1 TNF RBM6 ARPC5L NFKB2 PLTP CMTM6 SFTA2 HOXB9 SACK1B PPM1J RIC3 ALAS1 LAD1 PLCD1 PRPH SEMA3A TAGLN3 TNFRSF10C ZMYND15 TNFRSF11A CXCL3 TNFAIP2 DUSP7 FBLIM1 TRPV2 SNAPC4 MCHR1 ARMH4 SLC41A3 UBE2E1 ACTRT3 HACL1 CCN6 SAA2-SAA4 SLC49A3 ATAD3B KLHL18 SLC71A2 PCDH20 DUOX1 GLCE WNT10A CDC42EP2 FUT2 KIAA1549L TACSTD2 NOL6 GLYCTK ZNF677 TSPAN14 UBP1 NECTIN2 AREL1 LMO4 EPHA1 CPM SIX4 PLS1 TUSC2 IL31RA CDH3 GNL3 HOXD4 FGF17 CRLS1 IRF6 MAGEB17 APEH FZD3 ANOS1 MST1R XDH NKRF PDGFB MON1A NEFM PROM2 HIGD1A TMEM163 LAMC2 PLXNA2 TMEM51 NFKB1 SAA1 ACAA1 ADAM21 STAC TLR2 MMP15 PIGR OXSR1 NTF3

Column: 12885_2016_2539_MOESM5_ESM.xlsx-Sheet2-RPA1; 12885_2016_2539_MOESM3_ESM.xlsx-Sheet2-RPA1
Genes (5): BRMS1 H1-1 TAF1D DNMT3A CDK1

Column: 12885_2016_2539_MOESM5_ESM.xlsx-Sheet2-RPA2; 12885_2016_2539_MOESM3_ESM.xlsx-Sheet2-RPA2
Genes (5): SMC2 RRP8 H1-5 HDAC10 DNMT3B

Column: 12885_2016_2539_MOESM5_ESM.xlsx-Sheet2-RPA3; 12885_2016_2539_MOESM3_ESM.xlsx-Sheet2-RPA3
Genes (5): HDAC8 SUV39H1 H1-2 KMT5A JARID2

Column: 12885_2016_2539_MOESM5_ESM.xlsx-Sheet2-RUVBL2; 12885_2016_2539_MOESM3_ESM.xlsx-Sheet2-RUVBL2
Genes (5): PSMC3IP SIRT1 HDAC1 AEBP2 H1-3

Column: 12885_2016_2539_MOESM5_ESM.xlsx-Sheet2-NHP2; 12885_2016_2539_MOESM3_ESM.xlsx-Sheet2-NHP2
Genes (5): SET CDK4 HDAC2 PHF1 RAD50
